Paper: PMC12390415
Source: Rummagene, which extracts columns of genes from supplementary tables. Genes are given as human symbols even where the study used another organism, and not in the table's order.

Column: CRIONM2025-5879510.nxml-Table_1-Unnamed_0
Genes (6): PMS2 MSH6 BRCA1 BRCA2 MSH2 MLH1
